Paper: PMC8885993 (part 1 of 2)
Source: Rummagene, which extracts columns of genes from supplementary tables. Genes are given as human symbols even where the study used another organism, and not in the table's order.

Column: Table2.XLSX-ferroptosis-Table_S2_The_gene_sets_of_ferroptosis
Caption: Click here for additional data file
Genes (112): AKR1C2, IREB2, CFTR, PGD, GCLM, SLC3A2, GOT1, LPCAT3, CRYAB, EPAS1, ACACA, EGLN1, FADS2, FTL, LAMP2, MT1G, ITGA6, NCOA4, FH, RB1, CS, SAT2, CBS, MAP1LC3A, CYBB, SOCS1, ZEB1, SLC39A14, HMGB1, LOX, PTGS2, GCLC, ALOX15B, ACSL6, NFE2L2, CDKN2A, GPX4, ATP5MC3, NFS1, AURKA, PCBP2, CD44, STEAP3, RPL8, PRNP, EMC2, GSS, HILPDA, MIF, HSBP1, PHKG2, MAPK1, ACSL5, ACSL3, ABCC1, SQLE, HSPA5, ATG5, HELLS, BAP1, PCBP1, ATG7, CHAC1, PEBP1, MAP3K5, HMOX1, VDAC2, ELAVL1, FDFT1, TP63, SAT1, HSPB1, FANCD2, SLC39A8, KEAP1, ANO6, ACSL1, MDM2, ATF4, ACO1, MUC1, PRKAA1, BECN1, G6PD, HMGCR, PRKAA2, MAP1LC3B, ACSL4, VDAC3, ALOX15, SLC1A5, MYC, G3BP1, DPP4, TP53, TF, CISD1, FTH1, CP, CDKN1A, AKR1C3, MAP1LC3C, TFRC, AKR1C1, SLC7A11, OTUB1, ALOX12, SLC40A1, NQO1, GLS2, ACSF2, SLC11A2

Column: Table1.XLSX-Pyroptosis-Table_S1_The_gene_sets_of_pyroptosis
Caption: Click here for additional data file
Genes (39): CASP9, GSDMD, NLRP7, NLRP3, PRKACA, NOD2, IL6, TNF, NLRC4, NLRP6, GSDME, GZMB, GZMA, PJVK, GPX4, CASP3, CASP8, GSDMC, GSDMB, NLRP9, CASP5, NLRP1, GSDMA, PYCARD, CASP6, NAIP, AIM2, ELANE, NLRP2, IL18, NOD1, SCAF11, IL1B, CASP4, PLCG1, TIRAP, DHX9, ZBP1, CASP1

Column: Table6.XLSX-STable3-Table_S6_The_133_most_abundant_DEGs_that_identified_among_the_genomic_clusters
Caption: Click here for additional data file
Genes (132): CELA2A, MAGEE1, PPM1K, MGAT4C, ADGRG5, GALNT8, TENT5C, SASH3, CUZD1, MSLN, PPP1R1B, ALB, EDN2, BZW2, IGF2BP2, SYCN, NAP1L5, FBXO10, AQP12B, CTRL, PTK6, MYLK2, CA12, SNTG2, PNLIPRP1, EPN3, RAB3C, SPX, GUCA1C, SERPINA4, CBFA2T3, GALE, GPX3, CPA2, CLPS, FAM184A, DEFB1, EVL, GIMAP7, PPDPF, STAT4, RAB39B, P2RX1, PACSIN1, VIPR2, EPHA2, SMAP2, ARG1, EFNA4, CXCL12, AQP8, TNR, PLA2G1B, MAP6, PNLIP, GPHA2, RIN1, KCNJ5, LDAF1, DLGAP3, ZNF831, TSPAN1, PRSS8, GSTA2, SDC1, ADD2, CPA1, KCNK3, CD300LG, NRXN1, REG3G, CTRC, CTRB2, CELA2B, RBPJL, REG3A, SAMD10, NAP1L2, ACSL6, CDIP1, IKZF1, CLDN10, DTNA, TSPAN7, AOX1, ADAP1, SERPINI2, S100P, SLC38A5, PAQR5, CD1D, PRICKLE3, NOVA2, PTF1A, CERS4, GIMAP1, PALM3, TSPAN33, CEL, FLT3, ARHGEF15, XKR4, PHYHIPL, RHBDF1, LPAR3, TESPA1, TFAP2A, NOVA1, AMY2A, NPR1, FGF12, ELMO1, PHACTR1, FXYD3, FAM110D, GALNT16, ZNF540, PKP3, IQSEC3, RIMS1, CRHBP, GNG2, GNMT, FGFR2, CD36, MST1R, EPB41L3, GP2, ZCCHC18, RTN1, SLC1A2, RAB25

Column: Table3.XLSX-sup-limma-Unnamed_9
Caption: Click here for additional data file
Genes (307): SLC5A7, NPY2R, LEMD1, SYT8, DEPDC1, CHRDL1, AGTR2, UBE2C, MADCAM1, AHNAK2, C16orf89, KCNA1, C11orf86, CNTN2, CHRDL2, KRT7, TRIM7, PADI3, SLC1A2, XKR4, TFAP2A, ZNF488, TNNT1, S100A2, ADGRB3, NMU, KRT15, CBLN4, H3C10, OTX1, CCR4, FOXL2NB, SERPINB5, OTOA, C8orf74, VGLL1, FCRL5, NRXN1, COL17A1, ECRG4, CENPA, LY9, EPHA5, GFRA1, UCN2, CCNB2, JCHAIN, CD37, KRT19, AFF3, CCR7, SNTG2, CTSV, OGN, KRT16, GPR87, TNS4, IGF2BP3, FCER2, TMEM40, CA9, MALL, LAMB3, RASGRP2, CTSG, AMPD1, PAX8, ATP1A2, PLAC1, PCDH10, ANKRD18B, CXCR5, EVPLL, CREG2, ZNF80, CDCP1, TNFRSF17, ANGPTL4, HFM1, KRT6A, COL19A1, CLVS2, S100P, XDH, FCRL2, SCARA5, C10orf105, HOXA13, CACNA1I, EDN2, KHDRBS2, GPR18, CNTNAP5, CLEC17A, TNFRSF13B, KRT4, MAL, ANXA8L1, PKP1, MS4A1, NPHS1, CD79B, ASTN1, SPIB, CRHBP, BLK, PIK3C2G, RASA4B, CNTNAP4, GJB4, ADAMTS8, CNTFR, E2F7, ABCA8, SLIT3, MUSK, AGXT2, SULT1C3, SLITRK1, TNFSF9, STAP1, IL11, WNT7B, SCEL, FCRL3, SLITRK2, CCL21, IL33, MYEOV, FLT3, KRT78, CST6, CD19, KLHL14, DPPA4, CPNE6, CKAP2L, PRIMA1, OCA2, LY6D, SLC12A1, SCN7A, CNR2, CADM3, C19orf33, CDA, CD79A, CALB1, FAM180B, C7, SLC2A1, ANXA8, MAGEB1, DHRS9, TLR10, SORCS3, ERICH3, STMN4, ZNF831, UGT1A10, CARTPT, DKK1, WDR38, C12orf42, TTC24, FCRL1, STPG4, MB, EREG, PLP1, IGF1, GALNT5, CNR1, ARMC3, SOX21, RNASE7, C12orf56, STAR, TMEM255A, BTLA, IL20RB, LTB, MET, IL1A, CCR6, TENM1, CD22, SERTM1, CD48, HTR1D, ZSCAN4, DLGAP5, SACK1A, CMA1, ITGA3, CPA5, MROH2B, HMGA2, CCL19, BEND4, CA6, RPRM, XCR1, TNR, CA10, FOXL1, CDC20, NTF4, PRKCB, SH2D5, TRAT1, SH2D1A, MMP13, ADAMTS19, RHCG, SORCS1, DNAH2, PTGS2, KCNA7, GJB6, FCMR, CLEC9A, TMEM132C, MUC16, PHACTR3, LCN10, BMP10, CD300LG, TACR1, HPR, KCNA3, NLGN1, IL36RN, SYT12, NKAIN2, TMEM270, DMBX1, PI16, P2RY10, THEMIS, EPHA2, VSTM2L, MC4R, RGS20, MT4, LIX1, PLEK2, CLEC4C, WFDC10B, B3GNT3, DNASE1L3, KRT13, SFN, ADH1B, CGB7, HTN1, TNFRSF13C, GJB3, SPANXD, NGFR, NCR3, LINGO3, ELFN2, SEMG1, POU2AF1, HAS3, RNF223, KCNA5, PIP, GAPT, HPCAL4, CSF2, SFRP1, LHB, SCNN1A, UGT1A6, COL7A1, CD28, AHSG, GSDMC, SLC18A1, SYTL5, HCAR1, FCRLA, CBY2, TMPRSS4, MUC5AC, ACKR1, LILRA4, IL24, PCDH8, KRT80, NIBAN3, RBM11, XPNPEP2, TCL1A, RIPOR2, PITX1, ANLN, RAB39B, GABRR1, ACSL6, IL31RA, HJURP, TPX2, TP73, VPREB3

Column: Table3.XLSX-sup-limma-Unnamed_27
Caption: Click here for additional data file
Genes (2102): SLC9A1, MOGAT2, DUX4, IFITM3, CHI3L1, DIO3, FOSL2, NPR3, CHMP4C, FN1, SLC16A1, PIEZO1, SLC6A8, MLKL, MAPK15, ATP6V0D2, NPHS1, DKK4, TRIP13, SP110, KNL1, DRAXIN, C9orf50, FZD9, CRYBG2, LYPD3, CA10, STEAP2, PLA2G2C, ERN2, PLCD3, POU6F2, GBP6, NTSR1, NXNL2, TM6SF2, TMEM132D, LY6G6C, PLCB3, ALOX15B, VANGL1, CACNA1A, CENPI, PFKFB3, DUSP2, PRSS12, CDH26, LPAR5, TNFRSF10A, OAS1, TMEM139, TCEAL2, PDPN, HILPDA, PBX4, RNF39, ERVMER34-1, SERPINB7, MSX2, HSPE1-MOB4, VGLL3, PPP1R1B, PRR11, GRIN2D, PLEKHG2, PRICKLE3, PCDH1, GPR132, COL5A2, TMEM158, OR13J1, CILP2, IBSP, ADAMTS6, SAMD9, HOXB5, ISG20, GBP2, KRT6A, SMOX, HOXA10, MUC4, CHST6, RRM2, ENTPD5, ASF1B, NIPAL4, ARX, CMKLR2, GDAP1L1, PYGB, KIFC2, PLBD1, RAD51, DDX60, PNLIP, FNDC1, SNAP91, NUF2, LCK, SLC75A1, KIF15, KLB, EFNA3, ASPN, TRIM15, WNT4, MPZL3, GPR142, EYA2, KRT79, UGT1A7, LRRC74B, ST6GALNAC1, NEK2, OSBPL7, TNFRSF10B, PRXL2B, DOK5, SECTM1, OGDHL, MROH6, RAB27B, MMP11, CXCL17, PTPRE, ITGA3, LRRN4CL, SLC2A10, CAPG, SLC44A4, EHD2, CD109, RFX8, SLURP1, KRT80, ODAPH, ANXA11, ABO, SMLR1, LAMC2, S100A4, SDC1, RAD51AP1, NPFFR1, GREM1, CDH10, H2BC11, DRD4, RHOD, EHF, SGO1, GALNT3, CHST4, LAMB2, COL11A1, CYB5R2, PTGS2, NHS, TMEM40, TP53I3, TMPRSS13, SLC5A1, IL4I1, KCNE3, C1QTNF6, KLF5, GPR78, KLF7, PABPC3, PCDHB9, RIC3, GNRH1, SLC8A2, CATSPER1, CTXN2, DEPDC1B, TMOD1, ARHGEF16, TUBB3, MCOLN3, KIF1A, CACNB3, CCDC141, DGKH, SLC35F2, CCK, RIPK2, BPIFB1, E2F1, STIL, PLCXD3, CDH3, HSD11B2, SEC14L4, P3H2, PNLIPRP1, EME1, MFSD2A, S100A7, COL8A1, SBK2, CFAP73, ZDHHC3, FGF20, LOX, CEACAM3, FUT3, H1-3, GPX2, GABRE, ERO1A, SLK, TRPM4, SPAG6, DIRAS1, PNPLA3, IER5L, HPDL, ANKFN1, KLKB1, ABHD2, PAK3, SGPP2, PTPRR, PPP1R18, FOXD1, TCHH, GSDMB, PDK1, PRSS33, ADA, PPP1R3B, RAC2, IFITM1, CCNB2, AOC1, ZNF695, IL2RG, SLITRK1, NOTUM, H2AC25, MYT1L, SPRR3, ENTHD1, INSM1, CYP4F12, DMRTA1, MGST1, MFAP5, MIA, CYP4F11, CELSR1, SLC25A37, GCKR, LIPH, TRIM14, SCG3, ACTG2, BHLHE41, SPMIP10, CA12, PLA2R1, CDK1, CALB2, GNMT, SULF1, ESRP2, ALOX5, IL4R, EFNB1, HSPA1A, ITGA2, KLF2, MYRF, PGM2L1, ADGRF4, SLC28A3, IGF2BP2, AURKB, FGD6, RHBDF1, CNN2, LGALS1, C5orf46, PLAAT2, GTSE1, CXCL5, CENPE, MELTF, MAEL, SYT7, RAET1L, TMPRSS3, VSIG2, DNAH9, GPR119, IGF2, MAP3K8, PLAT, TROAP, IL20RB, MMP9, EGLN3, LONRF3, ASPG, IL36RN, SH2D3A, PLAUR, BST2, MECOM, KCNJ3, RDH13, PPFIA2, CRHBP, SPHK1, ABLIM3, NDP, SOWAHB, KRT17, SLC4A11, LIF, SACK1E, SPDEF, SPACDR, ADM2, NAGS, WFDC10B, MST1R, GPR39, PLA2G4B, APOH, UGT1A10, STEAP3, WNT10A, AQP12B, DNAJB1, CCNA2, ERBB2, CDC20, GJB6, EXOC3L4, RGS6, CHRNG, TMPRSS2, SYT12, C3orf52, SLC30A10, NTM, SNAI2, FRMD5, SULF2, OPRD1, CADPS, LY6D, HOXA9, MUC3A, TMEM72, TRPS1, PACSIN1, CD40, KIFC1, CRABP2, TRERF1, KIF14, SFTA2, ALS2CL, FOXA1, RBP3, IL1RN, PLAAT4, KLHL32, RHBDL2, NOG, FBXW12, FNDC4, CACNA1B, WNT2, TRIM29, BCO1, STON1-GTF2A1L, ANXA8L1, GIPC1, WIF1, CD300LG, SOWAHC, NTMT2, TAGLN3, BUB1B, SACK1A, PHYHIPL, OSR2, CLIC1, P2RY2, ALKAL1, NDNF, PAK5, NTF4, AREG, SLCO4C1, HOXB3, RHOC, ANO1, HOXC8, DOK4, FOXL1, GAMT, AURKA, DDIAS, GRHL1, RUMY3, MMP2, NKAIN4, PRC1, PLA2G3, RAB39A, HLA-F, SDC4, ADM, HKDC1, SLC1A5, GATA3, ITGA11, MYH6, CCNO, NFE2, FFAR2, HAPLN3, ATP6V1B1, IGF2BP3, NABP1, TP63, LAMA5, SNCG, APOBEC3B, INF2, GAS1, MKRN2OS, PLXNA1, GABRB3, CDCA8, AOX1, NECTIN4, CEACAM5, PAQR4, PLPP2, PRDM8, LGR6, SLC6A20, PROM1, NRXN1, PNMT, ELAPOR1, ZNF860, AMOTL2, ATP2C2, TOP6BL, NKAIN2, PPP1R15A, MXRA5, C1QL1, ERVV-1, AGR2, APOL1, MUC16, EFNA4, BMP4, MAFK, PRR35, ARPC1B, TRIP6, CYP3A5, ZNF185, PCDH8, KISS1, LGALS4, MICALL2, IQGAP3, OAS2, NKX3-2, CGB7, NKX3-1, HOXC5, PRELID2, IRS1, MAP3K15, INAVA, FMN2, IRX3, EFNA5, CALHM3, KIF11, ARHGAP11B, P4HA3, IFITM2, TMC5, LDHA, GPR87, CTRB2, SCT, H3C4, GBP3, AMY2B, LRRC8E, PPP1R1C, SAA4, GPR6, SP140L, IL18, HOXA6, DDIT4, TMPPE, ECT2, SLC23A3, UPK2, FSTL4, SLC24A2, CEP55, SLCO4A1, MMP13, CLEC5A, LDLR, SCARF2, TNFRSF21, PLK1, NOX4, TGFB1I1, ADAM9, BEX2, NR0B1, ALDOA, PARP14, TSPAN7, P4HA1, H2BC17, FOXL2NB, CELF3, TFPI, SPON2, SRMS, PLA2G1B, LY6E, AQP2, PCSK6, KRT9, COL1A2, MOCOS, CXCL8, RUMY2, IYD, FNDC11, PRRX1, KHDRBS2, PKMYT1, B3GNT7, LTBP1, KAZN, IFI44L, SEMA4B, GDPD3, POLD4, TRIM7, COL5A1, F11R, SQLE, TCF7L2, FAT2, PLEKHG5, CENPU, GAN, GUCA1A, SERPINH1, KIAA1549L, LPP, RUMY4, BEX1, BANF2, PODNL1, HOMER3, SLC35E4, PLEKHA7, DUOXA2, UGT1A9, MAB21L2, FOXF2, COL10A1, CIMAP2, ULBP2, PLEK2, H2AC11, KCNN4, JUP, ITGB6, MITF, ADGRG6, FAT1, SPTBN5, MCM10, LCE1E, AVPR1B, NRG3, FER1L6, GALNT6, SULT1C2, HES4, CAPN12, DAW1, RIIAD1, CD82, CDC25C, MALL, TACSTD2, IFI27, IL17REL, ARL4D, F3, BIRC7, LIPK, EMP1, SLFN12, DTL, PBK, IKZF2, CNNM4, GRAMD2A, PROSER2, SFXN3, CREG2, MGLL, RUNX1, JRKL, KIAA1217, CPZ, OSCAR, CA13, CAPN9, CYP2S1, HSH2D, TNS4, SFTPC, IGF2BP1, VSTM2L, CXCL14, GMNC, POU2F3, PKP2, ZC2HC1A, CTSE, GPHA2, CDCP1, SPRR1B, SERPINA6, SLC16A4, ELMO3, UNC80, SH2D5, ADGRF1, NGEF, CAPN1, EDNRA, OTC, H4C14, MUC5AC, SP100, DRC12, TCEAL5, CMTM1, BARX1, ST3GAL1, CLSPN, SERPINB3, PITPNM3, EPHA2, IFI16, KAZALD1, ZIC2, NRCAM, IL1RAP, TRAK1, TREM1, FA2H, SACK1B, DHRS3, MXD1, CEP72, TMSB10, BDNF, BAIAP2L1, DUSP9, PLAU, LUZP2, TFRC, PATL1, ENAM, ENC1, BEAN1, KCNK15, TSPAN15, PPL, GRHL3, SLC67A1, SLC20A1, ZP4, STX19, UCN2, NDC80, SLC38A5, TRPV3, CASP8, ICAM5, PGGHG, TMEM63A, WNT7A, TBX6, ALPK1, TGFA, DIO2, LANCL3, PIWIL1, IL17RE, KLK6, TMED6, PLEC, SPIN2A, GABRP, RNF182, LMO7, SPTB, MAL2, RAB3C, S100P, NCAPH, AMER2, CEBPB, ELOVL2, SYCN, ISLR, KRABD1, TES, FANCD2, CAPN13, GP2, F2RL1, KIF26B, MX1, PCED1B, SERPINA10, SEMA4G, SLC6A4, CHRNB2, RNF207, SPATS2L, NBL1, CLIC3, YAP1, GRID2IP, LAMA3, IGFBP6, CAMK2N2, ADTRP, MSI1, CAPN5, TEX35, SPAG17, HOXB7, RASA3, SRRM4, ATG16L1, FYB2, PDLIM7, PLA2G10, KRT6B, COL3A1, XDH, SLC16A12, RESF1, SYT4, SPX, ABCA12, HCAR1, CELF4, XKR9, ADGRB3, REEP3, FOXQ1, ITGB7, POC1A, LGALS3, C6orf132, HECW1, CST6, SHOC1, CACNB1, ARHGEF2, IL40, FZD6, SLC1A2, HOXB6, ZNF217, TULP1, CYBA, OPLAH, EPS8L2, SIX1, TENM4, TNFRSF25, KREMEN2, DSG3, AGRN, CACNA1F, TANC1, TRIP10, ID1, SLC6A14, TMEM179, DDX25, NAP1L2, DSCAML1, EIF4EBP3, KIAA0319, NPSR1, GLI2, TGM4, HRK, PTPRU, GPX8, GSTA2, AGMO, MGAT4C, IL7, SOX11, CAVIN3, TRABD2A, TRIM31, HEPACAM2, CARNS1, SLC16A5, LRFN4, ANTXR2, MB, CPA1, CTRC, IRAK3, HOXC6, IGFBP1, STK26, TGFB2, RHPN2, LEF1, PDZK1IP1, AGBL4, PLAG1, PPEF1, ALPP, CHGB, ASAP2, ANGPTL4, RDM1, CAV2, ESPNL, SCRT1, PSORS1C1, PPM1N, SCNN1A, SLC9A2, PPP1R13L, KRT5, BMAL2, PCLO, MPZL2, NBPF14, BRIP1, ST14, ARHGAP23, TENT5C, HSPA6, ZNF469, H2BC18, CTRL, RGS20, SORCS2, INA, ADAM19, CDC6, ABCC8, OCIAD2, CTNNA2, BARX2, FKBP10, SLC52A3, PSCA, WNT11, SIX4, VSIG1, HK1, ABHD17C, ELF4, PPM1E, ASPHD2, GJB5, TBC1D2, H2AC13, TRIM34, TCN1, HMMR, HOXC9, IGSF3, CLDN18, OR2M4, PLA2G4A, KIF20A, FLNC, CP, TNFRSF18, AQP5, ADAM8, NHSL3, ASPM, MET, ANXA8, PRSS22, TYMP, NRP2, SLC12A5, MCU, STRC, NCAPG, GSTP1, LAMB3, KCNA7, TRIB2, HTR1B, SLC9B2, RTN4R, CTSH, CCND1, STPG4, COTL1, KRTCAP3, RIPPLY2, TM4SF1, CHRNA5, MELK, PTTG1, HS6ST3, ALB, ITGB4, SKAP2, RND3, NKX2-2, HS3ST1, CORIN, NUDT8, TMEM144, KPNA7, SACK1D, AMIGO2, RAB39B, UBE2T, MACC1, HELZ2, KRT222, MNMIP1, TMEM123, ARAP3, KRT16, PRB3, OMP, ANKRD33, CXCL1, SOX21, ANKRD22, BICDL2, ATP2A1, CPNE7, CA14, MFAP2, MUC20, KLK7, KYNU, RPS6KA4, RBPJL, CABP4, PTK6, ADAMTS19, TNFRSF10D, ADAMTSL4, FFAR1, SERTAD2, ERCC6L, COX6B2, FCGR2B, TAP1, S100A10, PLEKHN1, ATRNL1, ARAP2, FITM1, ALG1L2, ESPN, PRODH2, ATP10B, MROH7, FZD2, EPHX4, BZW2, ANKRD1, LDAF1, CDKN2B, PTHLH, RAB42, EDDM3B, SLC16A3, LHX1, TLX1, CNNM1, FRRS1L, GRIA2, RP1L1, MYT1, ANKS1B, INS-IGF2, SPOCK1, SPINK7, YWHAZ, H2AC6, MYO1E, TNFRSF14, PTGES, ITGB5, ORC6, PRLR, GDPD2, COL7A1, COL6A3, CDH18, GPX3, CLDN16, ZDHHC22, HOXA3, TNFRSF12A, OAS3, ATG9B, ANKRD18B, TPM2, FOSL1, PRODH, SH3GL2, BRSK2, GP5, DBNDD2, C6orf58, EZR, SLC5A8, SLC26A9, S100A16, CDC45, HOXB9, KLK11, GNA15, FSCN1, TNK2, RBM44, EHD1, ITPR3, C10orf71, BAZ1A, SLC49A3, SLC2A2, KIF20B, COMP, CLDN1, RBMS1, CDH11, PLS1, DMBT1, PPP4R4, RHOV, FOXL2, KIF7, FUT6, NDE1, ADAP1, PTK7, RHOF, PITX1, NPTX1, RNF183, CYP4B1, EPS8L3, FGL1, RAB31, BIRC3, S100A11, E2F7, GRHL2, SEMA3C, PPY, PYCARD, SLC2A1, KCNK1, PPM1J, C8orf74, MTUS2, EPHB4, TPRG1, TRIM59, NPY4R, CELA2A, NLRP4, CTSV, AKR1B10, KRT23, SLC37A2, NQO1, NUSAP1, PLXNB3, PRSS55, KIF18B, HTR3A, SFN, CLCF1, JPT1, HSD17B2, SLC5A5, METRNL, BIRC5, TMEM79, ALDH3A1, B3GALT2, SYNC, HJURP, SLC7A11, HTR1D, ANO7, C4BPB, RRAS, OR2B6, ALDH1L1, PI3, EPN3, ITGA6, SPC24, TP73, GSDMC, GALNT8, SDCBP2, SERPINB5, GJC2, PROX1, FUT2, SLC15A1, RAB11FIP5, H2BC5, ANTXR1, SERINC2, LYPD2, CYP2C9, AXL, TSPAN8, MMP1, ESCO2, KRT15, NLRP6, CCNB1, ARRDC1, ASB17, RASAL1, IRF9, FEZF1, ADAM12, FIBIN, ALDH1A3, SYP, MXRA8, TMEM45B, IER3, COL22A1, SSH3, SAPCD2, MME, MMP23B, CLMB, SOX7, HHLA2, MYH7, MICB, CDR2L, RUMY1, CCR3, ITPKA, ITPKC, E2F2, RPE, EPB41L1, PTPRH, RAPGEFL1, H2AC7, GRPR, SLC39A4, GAL3ST2, BTBD17, GPRC5D, RTP4, IFNL1, SYTL2, MYBL2, TEAD3, TFAP2A, SH3TC2, BCL11B, CTSK, PRLHR, NR1H3, H3C10, FZD7, TMEM44, LAMP3, AP1S3, SSTR2, SULT2B1, IGFBP3, IER5, ARSI, SLC6A3, NFKBIZ, CCDC88B, EPSTI1, TNFRSF13C, CMTM2, ADAMTSL5, B3GNT3, BARD1, SCG2, HRH1, GPR35, TPBG, DIAPH3, ATCAY, PCDH7, PACSIN3, PARP4, LMNA, SLC22A3, XAF1, SYT8, RAD54L, MSLN, LCAT, GP6, PIMREG, DLEU7, TAGLN2, ACY1, PMEPA1, BTBD16, SACK1H, FLNB, ARHGAP42, MGAT4B, TMC6, EVX1, UGT1A1, CYP24A1, LRRN1, OVOL1, KLK4, CD58, KLK10, LTK, PTGIS, SEMA3B, ATP2B2, CAPRIN2, PPP1R14D, CMTM7, AQP6, PCOLCE2, RARG, BMP1, ZBED2, SIGLEC15, H3C6, TMEM150B, FBP1, MIOX, STAT6, ACSL5, PKM, BCL2L14, COLEC12, AVPI1, SPIRE2, ANGPTL2, LYPD5, MKI67, EREG, KCNK6, MARCO, PHLDA3, DEPDC1, HMSD, BHLHE40, KIRREL2, ALK, NOL4, TNFSF9, CDC42EP2, RASSF9, CPLX2, LPCAT4, HOXA13, UST, B3GNT5, CCL28, GALP, CA9, PAX9, DMKN, MBOAT2, CSN1S1, TWIST1, SCUBE3, MEGF6, LPAR2, RIMS1, SH3BP1, NSG2, IFITM10, SMOC1, UNC13A, KANK4, ZG16B, VPREB1, KRT3, CDC42EP5, FHOD3, H4C8, PTGDR2, TSPEAR, CTAGE15, INSYN2A, CALN1, LFNG, DLG5, ZBP1, RTKN2, CDHR4, TSPO, KCNQ4, CYSRT1, ADGRV1, TRIM10, C2CD4B, AKR1C3, VILL, RNF186, PIM1, SDR16C5, ITGBL1, BAIAP2L2, SLC8A3, MDK, TNFAIP6, UBXN10, COL8A2, RUNDC3A, AQP4, CST2, ZWINT, UNC79, PIF1, DIPK1C, PRAG1, SBNO2, PLK3, MYO7B, KLK2, RUFY4, KRT6C, POSTN, EFNA2, EHBP1L1, FRMD6, MYLK2, PTF1A, ZNF365, WFDC3, TRPV4, HCAR2, POU5F1, UBE2C, S100A6, PLCH2, C2CD4A, WNT5B, E2F8, SH2D4A, LYPD6B, TUBA1C, TRIM47, UPK3B, EXPH5, BATF, GPSM2, GAD1, RASEF, EPO, KCNMB2, PRKCI, CHML, ST6GAL2, VAV1, SHH, DTX4, MICAL2, CREB3L1, MYBPC3, FAM110A, TGM2, SPDYC, SYT6, OSBPL3, HK2, PLEKHF1, ASCL1, BEST4, CENPF, CPNE8, PIP5KL1, COXFA4L3, ABCA13, LEMD1, SLC17A9, RIN1, RAB38, ST8SIA2, GALNT14, MLC1, UPK1A, EFNA1, RSAD2, PLAC8, BCL10, ESRRG, CTHRC1, BCL9L, MAFF, NCAM1, CDT1, GALE, IGLON5, PRR5L, DAZ2, SIM2, MYEOV, PELI1, TNR, TTK, KLHDC7B, NRIP3, B3GALT5, SFRP2, FOXD2, GREB1L, ISG15, REG3A, CHST15, ARG1, ANLN, AKR1C2, TG, INPP4B, YOD1, FAM111B, FOXM1, PLA2G4F, RAPH1, ACSL6, CDA, VASP, ADCY1, GBP1, ARL6IP6, CDCA2, AGR3, IL1R2, GABRG2, PADI3, SUGCT, FGFRL1, ENTPD8, CDKN2A, PEX5L, ADAMTS12, ARHGEF19, MMP14, PNCK, TGIF1, ARL14, LRRC8A, HTRA3, IGSF9, SMC4, TMEM200B, FCHO1, RRAD, A1CF, GPRC5A, FRMPD1, APCDD1L, TBL1Y, TMEM154, DDX47, LINGO4, NPAS2, STK17B, CPE, KRT7, DQX1, CD68, CARD11, DNAI2, IL1A, ODAM, TSPAN1, CTTN, ALDH3B1, MCM4, LRRIQ4, RIPK3, GUCA1C, VMP1, PKP3, BRINP2, TIPARP, STEAP1, XKR7, MDFI, MYRIP, KCNH6, AMN, PAK1, CLDN23, TNNI2, CALY, CNOT12, HMGA2, STRA6, TTC9, ASPNAT, DUOX1, ZNF488, TUBA3D, OASL, DUSP5, UNC5B, CKAP2L, DNAH2, TK1, CELA2B, TCIRG1, TOP2A, PERM1, S100A3, SLPI, SERPINE1, CSTB, SUSD2, RNF225, SPOCD1, CENPA, TTC6, NR1D1, TGM5, ARHGAP8, ASPH, OTX1, XKR4, EDAR, LAMP5, CKLF-CMTM1, ALPK2, RPL39L, TMT1B, ANKRD18A, MCEMP1, ABCC3, TRIM54, SRPX2, MYL7, KLHL30, KRT86, CD70, BIK, ANXA3, CYP2C18, MVP, C11orf91, IRX5, H1-2, SLC7A2, PADI1, CYP2W1, CSTA, HMGCLL1, AK4, VWA2, ADAMTS7, POF1B, PPFIA4, TSPAN5, NMU, KRT4, STYK1, AKR1B15, S100A2, CORO2A, SPINT1, BRCA2, TJP3, CAPN8, FAP, DUOXA1, DEFB1, SLC9A4, ADARB2, NEIL3, SEZ6, KLK8, SLC45A3, PLLP, ENDOD1, OSMR, EGFR, DLGAP5, ANXA2, EVPL, TMC7, UNC93B1, DHCR24, HOXC4, LGALS9C, TRIB1, TCIM, VWA3A, SLC7A14, JPH2, EPHA1, LYZ, TNFAIP2, MCM2, CCDC9B, MMEL1, PRR15, ADAM28, FGF19, PPARG, SH3RF2, UHRF1, H1-4, ZSCAN4, NBPF15, IVL, KIF18A, VSIG10L, GJB3, KCNK3, TFF1, ZNF98, G0S2, EFHD2, RNF223, CUZD1, RHBDF2, JAG1, SLFN13, C9orf152, HES2, MAT1A, GALNT5, PARD6B, ACTN4, ATP2B4, EXO1, BEX5, BCAS1, LGR5, LRRC31, ERO1B, LPCAT2, RNF103-CHMP3, TINAGL1, ACKR4, KCTD14, CACNA2D2, IL17C, DKK1, TMBIM1, WNT5A, TLCD2, GRTP1, NMI, CACNB2, PFKP, QSOX1, LUM, AMHR2, PLAAT3, BAG3, ARL4C, COL1A1, RALYL, FAM222A, SERPINI2, TUFT1, IGSF9B, ALDH3B2, NAPRT, TTYH3, KIF4A, CKS2, GPT, POLQ, PCSK9, ATP8B3, AMER3, MYH14, FCN2, ANXA1, DSCAM, WNT7B, IRAK2, LGALS9, DCBLD2, SNORC, CHRNB3, SLC29A4, CXXC4, DUSP7, PPP1R1A, AJUBA, CDCA5, RAB25, ZFP36L1, PKP1, FSIP2, FCRLB, MYB, PTAFR, ABTB2, PGLYRP3, MMP12, EPHA4, DGKA, GCSAM, TPX2, BOK, LRRC74A, ATOSB, PRRG1, CASP10, STAC, RFLNA, VTN, HMGA1, PRSS8, OSBPL10, CAMK2N1, DOCK5, SHCBP1, RMI2, MMP28, CCN4, MZB1, ISL2, H2BC26, MFSD2B, PAH, TONSL, KRT19, TNNT2, TOR4A, PMAIP1, SVOP, CCNI2, TNNT1, TICRR, HSD17B6, IL11, MLPH, HTATIP2, NTF3, KCNJ5, ASTN1, IGFL2, ONECUT3, H4C5, FOXC1, CYP4F3, ACOT9, KIF5C, HOXB8, H2BC21, SNAP25, LRRC15, PARP3, DCST2, AHNAK2, F12, SEC14L2, SLC11A1, LOXL2, A2ML1, CCDC88C, TSKU, MGAT3, COL17A1, NLGN1, NOD2, FBLL1, ANKRD36C, KCNK7, PAIP2B, KIF23, FLNA, TMOD3, CDCA7L, CLCN1, BUB1, GPR20, PCSK1, TFCP2L1, HELLS, NPY5R, STRIP2, H2BC12, DCST1, BACE2, RIMBP2, APLP1, PTPN22, CMTM3, SEZ6L, OIP5, C11orf86, DUSP26, CST1, TPM4, MMP7, CGAS, C19orf33, TRPM8, H2AC8, TTLL12, LIMA1, UNC13D, OPTC, ADAMTS15, COL12A1, PERP, ELL3, TRIM16, ADAMTS14, SLC2A3, SMAD3, PSORS1C2, SLC26A5, CEL, PROM2, MUC1, STXBP5L, ECHDC3, PLPP4, SKA3, CKS1B, CD200R1L, FGFBP1, CLMP, C16orf96, EMB, CCDC68, ST8SIA3, FOXH1, FRRS1, CPA2, ACTL6B, MXD3, SHISA7, MBOAT1, STK31, PCLAF, BHLHA15, CYP27C1, OSBPL5, AFAP1L2, PTMA, ARHGAP27, CEACAM6, MAP3K6, PTGFRN, STK39, PRRX2, VGLL1, DPP10, DNAJB13, MYOM3, SPACA3, KLF4, RAG1, AHNAK, TNNC2, SHB, LYNX1, EPS8L1, ZC3H12A, GJB4, THNSL2, KL, MUC15, ERMN, FMN1, SPANXD, PDGFC, CD55, C6orf141, GCNT2, TMEM270, MAPK4, SNTG2, MUCL3, SORCS1, ASB4, KDELR3, CLPS, MEAK7, SPTBN2, AMY2A, GLIS1, NFE2L3, HAGHL, AQP8, PCDHB14, CHST11, PDE4C, TRIM6, ADCY7, H4C9, LCN2, AQP12A, DCX, HHIP, BCL2L15, TNFSF11, SP6, CXCL3, NET1, SCGN, HAS3, FIBCD1, C1QTNF12, CACNG8, CDHR2, GRP, GSG1, MYOF, GRB7, DHRS9, DNAH3, ZG16, ZDHHC7, TBX15, VDR, INHBA, PCSK5, LY75, FAM178B, FERMT1, SYT14, PHLDA2, KLF6, CKLF, CGN, REG3G, EPDR1, UBASH3B, SCN5A, VWA5B2, ELF3, TMPRSS4, THBS2, SCEL, CBLC, H2AC17, CDCA7, STS, FXYD3, GPR157, BCL6, TNIK, ECM1, ABCC11, PCP4, PIAS3, EMP3, MTMR11, ISM1, C22orf42, ANKRD7, PYROXD2, GGN, GJB2, PPP1R3G, CEMIP, SMURF1, IHH, CENPK, NR1I2, RUNX2, DMBX1, H1-0, MRC2, SPACA4, EPS8, S100A5, ELAVL4, CDHR5, PCDHA5, KIF2C, ST18, MYF5, ODAD1, C15orf62, IFI44, VCAN, LHB, S100A14, ACSF2, SEMA7A, CAPS, MUC5B, XIRP1, SELPLG, ANO9, EFNB2, LIPM, CENPM, MISP, ADORA2B, FERMT3, CCL20, ARL14EPL, SLCO3A1, KCNJ16, CPA5, TMEM171, IGLL5, SMAGP, FAM163A, RNF149, GPC1, CLDN4, SLC9A3, CRIP1, WFDC2, FANCA, EMILIN1, FXYD5, ESPL1, ERBB3, NKX2-8, CELF5, KCP, ANXA10, OTOP2, CYBRD1, TMEM92, MX2, FAM135B, KRT13, SAMD9L, NEURL1, CST4, LSR, MCIDAS, DPPA3, DAPP1, PDZD7, MATN3, EPPK1, APOBEC3C, CCKBR, AEBP1, LAD1, DUOX2, CCR9, GCNT3, AHR, LBX2, FHL2, PHACTR3, UGT1A6
